Gene lists read by software from the paper's tables and supplementary files (Rummagene). Names were converted to human gene symbols, whatever the organism studied; row order is not kept.

Genes (48): ANKRD46, ATP1B3, BTBD7, CAPN3, CBFA2T3, CDH6, CHST8, COL11A1, CYP4F11, DIRAS3, DNAJC28, DRC11, EIF2S2, EPS8L3, EXOC2, EXOSC4, GTF2E1, HSPA6, IGSF9, IGSF9B, KIF2B, LRRC8A, MAP3K4, PAQR4, PAQR7, PEX10, PEX11A, PITPNM2, PLK1, PLPP2, PLPP3, PRKAA2, PTPN14, PTPN4, PTPRG, RAB33B, RPS15, SNRPE, SNRPN, SRSF9, SULT1E1, SYNE2, TRIM29, TRIM46, TRIM8, UQCRQ, WNT2, ZDHHC11
Column: sdata201438-s3.xls-Match_meth_genes_literature-Unnamed_4
Caption: Supplementary File 3

Paper: PMC4411011
